Source: Rummagene, which extracts columns of genes from supplementary tables. Genes are given as human symbols even where the study used another organism, and not in the table's order.

Genes (9): CXCL1 IL13 IL4 IL17A TNF CXCL10 ITGAM CCR2 CXCL2
Column: cancers-14-02216.nxml--Protein
Caption: and retrieved the four microRNAs with higher scores, namely miR-466l-3p, miR-466k, miR-223-3p and miR-125b-5p (**Table 3**)  MicroRNAs found in online databases with respective targets and scores (data last accessed in 10 April 2021). TargetScan 7.2 (https://www.targetscan.org/mmu_72/) relies on conservation of binding sites and divides miRNA families into broadly conserved (conserved across most vertebrates, usually to zebrafish), highly conserved (meaning that they are conserved across most mammals, but usually not beyond placenta) and poorly conserved (all others) [24]. miRDB (http://mirdb.org/) prediction scores are between 50 and 100, assigned by new computational target prediction algorithms (>80 considered most likely to be real) [19]. miRmap (http://mirmap.ezlab.org), ranks potential targets according to repression strength (mediated by RISC), from 0 to 100%, with 100% representing the strongest repression [25]. miRwalk (http://mirwalk.umm.uni-heidelberg.de), incorporates putative targets of 13 prediction datasets, with results being expressed in p-values between 0 and 1, representing the probability that a candidate target site is a true target site (high p-values are better) [26]. miRTarBase 8.0 (http://miRTarBase.mbc.nctu.edu.tw/)/TarBase v.8 (http://www.microrna.gr/tarbase) are experimentally validated by low throughput techniques (reporter assays, qPCR, Western blot or enzyme linked immunosorbent assays) or high throughput techniques (microarray or proteomics experiments) [23,27]. HITS-CLIP, high-throughput sequencing of RNAs isolated by crosslinking immunoprecipitation; LRA/WB, luciferase reporter assay/Western blotmiR-466l-3pTNFCXCL1IL-13IL-17ACXCL2miR-466kITGAMmiR-223-3pmiR-125b-5pCCR2

Genes (7): IL13 ITGAM CCR2 CXCL1 CXCL2 TNF IL17A
Column: cancers-14-02216.nxml--MicroRNAs

Paper: PMC9099850
